Paper: PMC9440083
Source: Rummagene, which extracts columns of genes from supplementary tables. Genes are given as human symbols even where the study used another organism, and not in the table's order.

Column: 41467_2022_32564_MOESM5_ESM.xlsx-GTPP_insoluble_fraction-Gene_Symbol
Caption: to the insoluble protein fraction, we carried out interaction proteomics of TIMM44 using proximity proteomics**3**  Supplementary Data 3
Genes (1565): AAAS, AARS2, ABCB10, ABCB6, ABCB7, ABCD1, ABCD3, ABCF1, ABHD10, ABHD11, ABI1, ACAA2, ACAD11, ACAD9, ACADVL, ACBD5, ACLY, ACO2, ACOT13, ACOT2, ACOT8, ACOT9, ACOX1, ACOX3, ACSF3, ACSL3, ACSL4, ACTB, ACTC1, ACTL6A, ACTN4, ACTR2, ACTR3, ADAM9, ADAR, ADNP, AFAP1, AFG3L2, AGFG1, AGPS, AHCTF1, AHNAK, AHNAK2, AIFM1, AK3, AKAP9, ALAS1, ALDH18A1, ALDH1B1, ALDH1L2, ALDH3A2, ALDH7A1, ALDOA, ALG1, ALG5, ALPL, ALYREF, ANAPC7, ANKLE2, ANLN, ANO6, ANP32A, ANP32B, ANXA2, AP2A1, AP2B1, AP2M1, AP2S1, APEX1, API5, APOO, APOOL, ARFGAP2, ARFRP1, ARGLU1, ARHGAP17, ARHGEF16, ARID1A, ARID2, ARL6IP5, ARL8B, ARMC1, ARMCX2, ARMCX3, ARPC1A, ARPC1B, ARPC2, ARPC3, ARPC4, ARPC5, ARPC5L, ASH2L, ASPH, ASS1, ATAD1, ATAD2, ATAD3A, ATAD3B, ATF1, ATP13A1, ATP1A1, ATP1B1, ATP1B3, ATP2A2, ATP2B1, ATP5F1C, ATP5F1D, ATP5IF1, ATP5MC2, ATP5ME, ATP5MF, ATP5MG, ATP5MJ, ATP5MK, ATP5PB, ATP5PO, ATPAF1, ATRX, ATXN2L, AUH, AUP1, BAG2, BAG3, BAIAP2L1, BANF1, BASP1, BAZ1A, BAZ1B, BCAP29, BCAP31, BCAS2, BCKDHA, BCKDHB, BCL7B, BCLAF1, BCS1L, BIN1, BOD1L1, BPTF, BRD3, BRD4, BRIX1, BRPF1, BSG, BUB3, BZW1, C19orf53, C1QBP, C1orf174, C3orf38, C5orf24, CACYBP, CALD1, CALR, CAND1, CANX, CAPRIN1, CAPZA1, CAPZB, CARS2, CASKIN2, CAST, CAT, CBR4, CBX1, CBX5, CCDC124, CCDC134, CCDC47, CCDC50, CCDC51, CCDC86, CCNA2, CCNB1, CCT2, CCT3, CCT4, CCT6A, CCT7, CD2AP, CD44, CD46, CD59, CDC42, CDC42EP1, CDC5L, CDCA2, CDCA5, CDCA8, CDK1, CDK2AP2, CDK5RAP1, CDK5RAP3, CDKAL1, CDV3, CDYL, CEBPB, CEBPG, CELF1, CENPF, CENPV, CEP128, CEP250, CERS2, CFL1, CHAF1A, CHAF1B, CHAMP1, CHD1, CHD4, CHD8, CHDH, CHGB, CHMP1A, CHMP1B, CHMP2A, CHMP4C, CHTOP, CIRBP, CISD1, CISD2, CKAP4, CKAP5, CKS1B, CLCN7, CLIC1, CLPB, CLPP, CLPTM1L, CLPX, CLU, CMAS, CMC1, CMC2, CNBP, CNN2, CNP, CNPY3, COA3, COA6, COL12A1, COL1A1, COL4A1, COL4A2, COL5A1, COQ3, COQ5, COQ7, COQ9, CORO1B, CORO1C, COX14, COX15, COX20, COX5A, COX6C, COX7A2, COX7A2L, COX7B, COX7C, COXFA4, CPS1, CPSF6, CPSF7, CPT1A, CPT2, CREM, CRLS1, CRYZ, CS, CSDE1, CSN1S1, CSRP1, CSRP2, CSTF1, CTCF, CTDSPL2, CTNNA1, CTNNB1, CTNND1, CTTN, CUL1, CUL4A, CUX1, CYC1, CYCS, CYFIP1, CYP51A1, DAB2, DAD1, DAP3, DAZAP1, DBT, DCD, DDB1, DDB2, DDOST, DDRGK1, DDX1, DDX17, DDX19A, DDX21, DDX28, DDX3X, DDX5, DDX50, DDX6, DECR1, DECR2, DEK, DENR, DHCR7, DHODH, DHRS4, DHRS7B, DHX30, DHX9, DIAPH1, DIAPH3, DIDO1, DLAT, DLD, DLST, DNAJA1, DNAJA2, DNAJA3, DNAJB1, DNAJB11, DNAJB14, DNAJB4, DNAJB6, DNAJC10, DNAJC11, DNAJC19, DNAJC3, DNAJC8, DNAJC9, DNM2, DNMT1, DNTTIP1, DOCK5, DOLPP1, DPAGT1, DPF2, DPM1, DRG1, DSG2, DSP, DYNC1H1, DYNC1I2, DYNC1LI1, DYNC1LI2, DYNLL1, DYNLL2, DYNLT1, EARS2, ECH1, ECHDC1, ECHS1, ECI1, ECI2, EDF1, EEF1A1, EEF1A2, EEF1B2, EEF1D, EEF1G, EEF2, EFTUD2, EGR1, EHD1, EHD2, EHD4, EHMT1, EIF1AY, EIF1B, EIF2S1, EIF2S2, EIF2S3, EIF4A1, EIF4A3, EIF4B, EIF4G1, EIF4H, EIF5A, EIF6, ELAC2, ELAVL1, ELOVL1, EMC2, EMC7, EMD, ENAH, ENO1, ENSA, EPB41, EPB41L3, EPPK1, ERAL1, ERGIC1, ERLIN1, ERLIN2, ERP29, ETF1, ETFA, ETFB, EWSR1, EXOC1, EXOC4, EXOG, EXOSC1, EXOSC10, EXOSC6, EZR, F2, F5, FAF2, FAHD1, FAM162A, FAR1, FARP1, FARSA, FARSB, FASTKD2, FASTKD3, FASTKD4, FASTKD5, FBL, FDFT1, FDX1, FDXR, FECH, FEN1, FERMT2, FH, FHL2, FILIP1L, FKBP11, FKBP2, FKBP3, FKBP8, FLAD1, FLNA, FLNB, FMR1, FNDC3A, FOSL1, FOXK1, FOXRED1, FRG1, FSIP2, FUBP1, FUBP3, FUNDC2, FUS, G3BP1, G3BP2, G6PC3, G6PD, GADD45GIP1, GALNT2, GANAB, GAPDH, GATAD2A, GATAD2B, GATM, GCAT, GFM1, GFM2, GGH, GHITM, GLE1, GLG1, GLRX5, GLS, GLUD1, GLYR1, GNAS, GNB1, GNG12, GNG5, GNL3, GNPAT, GOLGA1, GOLIM4, GOSR2, GOT2, GPD2, GPI, GPR180, GPRC5A, GPRIN1, GPX4, GPX8, GRPEL1, GRPEL2, GRSF1, GRWD1, GSTK1, GSTP1, GTF2I, GTF3C5, GTPBP10, GTPBP6, H1-10, H1-2, H1-4, H1-5, H2AC20, H2AC21, H2AC6, H2AX, H2AZ1, H2BC11, H2BC26, HACL1, HACL2, HADH, HADHA, HADHB, HARS1, HAX1, HCCS, HCFC1, HDAC1, HDAC2, HDGF, HDLBP, HIBCH, HIGD1A, HK1, HLTF, HM13, HMGA1, HMGB1, HMGB2, HMGB3, HMGN1, HMGN2, HMGN3, HMGN4, HMGN5, HMOX1, HNRNPA0, HNRNPA1, HNRNPA2B1, HNRNPA3, HNRNPAB, HNRNPC, HNRNPD, HNRNPF, HNRNPH1, HNRNPH3, HNRNPK, HNRNPL, HNRNPM, HNRNPR, HNRNPU, HNRNPUL1, HNRNPUL2, HP1BP3, HSCB, HSD17B10, HSD17B12, HSD17B4, HSDL1, HSDL2, HSP90AA1, HSP90AB1, HSP90B1, HSPA14, HSPA5, HSPA8, HSPA9, HSPB1, HSPB8, HTATIP2, HTT, IARS1, IARS2, IDH2, IDH3A, IDH3B, IDH3G, IGF2BP1, IGFALS, IK, IKBIP, ILF2, ILF3, ILK, IMMT, IMPDH2, INCENP, INO80, IPO5, IQGAP1, ISCA1, ISCU, ITGA3, IVD, JAGN1, JUNB, JUP, KDELR1, KDELR3, KDM2A, KGD4, KHDRBS1, KHSRP, KIAA1191, KIF11, KIF23, KIF2C, KIF3C, KIF4A, KIF5B, KIFC1, KLC1, KLC2, KNG1, KPNA2, KPNB1, KRAS, KRT1, KRT10, KRT17, KRT18, KRT2, KRT7, KRT8, KRT9, KRTCAP2, KTN1, L2HGDH, LACTB, LAMB1, LAMP1, LANCL1, LAP3, LARP1, LARS2, LBR, LDHA, LEMD2, LEMD3, LETM1, LGALS1, LGALS3, LIG3, LIMA1, LIMS1, LIN7C, LMNA, LMNB1, LMNB2, LMO7, LONP1, LONP2, LPCAT1, LRIF1, LRPAP1, LRPPRC, LRRC59, LRWD1, LYRM4, LYRM7, MACROH2A1, MAFF, MAFK, MAGED2, MAGOHB, MAGT1, MALSU1, MAN1B1, MAN2A1, MANF, MAP1B, MAP1S, MAP4, MAP4K4, MAP7, MAPRE2, MAPT, MARCHF5, MARCKS, MATR3, MAZ, MBD2, MBD3, MBNL1, MBOAT7, MCAT, MCCC2, MCEE, MCM3, MCM4, MCM5, MCM6, MCM7, MCTS1, MCU, MDC1, MDH2, ME2, MECP2, METAP1, METTL15, MFAP1, MFF, MFN1, MFN2, MFSD12, MGST1, MGST3, MIA3, MICOS13, MICU1, MIMS1, MIPEP, MIX23, MKI67, MLKL, MMAB, MMUT, MOB1B, MOGS, MORC2, MORF4L1, MORF4L2, MPC1, MPC2, MPG, MPHOSPH10, MPRIP, MPV17, MPZL1, MRGBP, MRM1, MRPL1, MRPL10, MRPL11, MRPL12, MRPL13, MRPL15, MRPL16, MRPL17, MRPL18, MRPL19, MRPL2, MRPL20, MRPL21, MRPL22, MRPL23, MRPL24, MRPL27, MRPL28, MRPL3, MRPL30, MRPL32, MRPL33, MRPL37, MRPL38, MRPL39, MRPL4, MRPL40, MRPL41, MRPL42, MRPL43, MRPL44, MRPL45, MRPL46, MRPL47, MRPL48, MRPL49, MRPL50, MRPL51, MRPL52, MRPL53, MRPL54, MRPL9, MRPS10, MRPS11, MRPS12, MRPS15, MRPS16, MRPS17, MRPS18A, MRPS18B, MRPS2, MRPS22, MRPS23, MRPS24, MRPS25, MRPS26, MRPS27, MRPS28, MRPS30, MRPS31, MRPS33, MRPS34, MRPS35, MRPS5, MRPS6, MRPS7, MRPS9, MRRF, MSH2, MSH6, MSN, MT-ATP6, MT-ATP8, MT-CO2, MT-ND2, MT-ND3, MT-ND5, MTA1, MTA2, MTARC1, MTCH1, MTCH2, MTF2, MTFP1, MTFR1, MTHFD1, MTHFD1L, MTHFD2, MTIF2, MTO1, MTPAP, MTRES1, MTREX, MTX1, MTX2, MTX3, MYBBP1A, MYH2, MYH9, MYL6, MYO19, MYO1B, MYO1C, MYO6, NAA50, NAP1L1, NBN, NCAPD2, NCAPD3, NCAPG, NCAPH, NCKAP1, NCLN, NCOA5, NDUFA10, NDUFA11, NDUFA13, NDUFA2, NDUFA6, NDUFA7, NDUFA8, NDUFA9, NDUFAB1, NDUFAF1, NDUFAF3, NDUFB1, NDUFB10, NDUFB11, NDUFB2, NDUFB3, NDUFB4, NDUFB5, NDUFB6, NDUFB7, NDUFB8, NDUFB9, NDUFC1, NDUFS1, NDUFS2, NDUFS3, NDUFS4, NDUFS5, NDUFS6, NDUFS7, NDUFS8, NDUFV2, NDUFV3, NEDD8, NEXN, NFIC, NFKB1, NFKB2, NFS1, NFU1, NHERF2, NIBAN2, NIPSNAP3A, NLN, NME1, NMT1, NNT, NOA1, NOLC1, NOMO2, NONO, NOP58, NOSIP, NOVA2, NPM1, NQO1, NR2F2, NSDHL, NSF, NSUN2, NSUN4, NTPCR, NUCLEOLIN, NUDT19, NUDT21, NUDT9, NUMA1, NUP133, NUP153, NUP155, NUP188, NUP205, NUP210, NUP214, NUP35, NUP42, NUP43, NUP50, NUP54, NUP62, NUP85, NUP93, NUP98, NXF1, OCIAD1, OCIAD2, ODF2, OGDH, OGT, OPA1, OPA3, ORC2, OSTC, OTUB2, OXA1L, OXCT1, P4HB, PA2G4, PABPC1, PABPC4, PACSIN3, PAFAH1B1, PAICS, PAK1IP1, PAK4, PAPSS1, PARL, PARP1, PARVB, PAWR, PBRM1, PC, PCBD2, PCBP1, PCBP2, PCCB, PCMT1, PCNA, PCNP, PDAP1, PDE12, PDE3A, PDF, PDHA1, PDHB, PDHX, PDIA3, PDIA4, PDIA5, PDIA6, PDK3, PDLIM5, PDLIM7, PDP2, PDPR, PDS5A, PDS5B, PDSS2, PET117, PEX14, PEX3, PFKM, PFKP, PGAM5, PGD, PGK1, PHB2, PHC2, PHF2, PHF3, PHF6, PHIP, PHKA2, PHYH, PICALM, PIGK, PIGS, PIN4, PKD1L3, PKM, PKP3, PLCB3, PLD3, PLEC, PLGRKT, PLK1, PLOD1, PLOD3, PLP2, PMPCA, PMPCB, PNKD, PNN, PNPLA4, PNPT1, POGLUT2, POGZ, POLD3, POLDIP2, POLG2, POLRMT, POM121, PPIA, PPIB, PPIF, PPIL1, PPP1CA, PPP1CC, PPP1R10, PPP1R12A, PPP2CB, PPP2R1A, PRC1, PRDX1, PRDX3, PRDX5, PREPL, PRKCSH, PRKDC, PRORP, PRPF19, PRPF38B, PRPF4, PRPF6, PRPF8, PSIP1, PSMA7, PTBP1, PTCD1, PTCD2, PTCD3, PTGES2, PTGES3, PTP4A1, PTPN1, PTPN11, PTRH2, PTTG1, PUF60, PUS1, PUSL1, PXMP2, QKI, QSER1, RAB10, RAB13, RAB18, RAB1A, RAB21, RAB32, RAB34, RAB35, RAB5C, RAB7A, RAB8A, RABGAP1L, RAC1, RACGAP1, RAD21, RAD23B, RAD50, RAE1, RAI14, RALA, RALY, RAN, RANBP2, RANGAP1, RAP1A, RAP1B, RAPH1, RARS2, RBBP4, RBBP7, RBM26, RBM27, RBM3, RBM39, RBM4, RBMX, RBMXL1, RCC1, RCC2, RDH11, RDH13, RDX, RECQL, REEP4, RER1, RETSAT, RFC1, RFC2, RFC3, RFC4, RFC5, RHOA, RHOG, RIF1, RNF2, RNF40, ROBO1, RPA1, RPA2, RPA3, RPL10, RPL10A, RPL11, RPL12, RPL13, RPL13A, RPL14, RPL15, RPL18, RPL18A, RPL19, RPL21, RPL22, RPL22L1, RPL23, RPL23A, RPL24, RPL26, RPL27, RPL27A, RPL28, RPL29, RPL3, RPL30, RPL31, RPL32, RPL34, RPL35, RPL35A, RPL36, RPL36A, RPL37, RPL37A, RPL38, RPL4, RPL5, RPL6, RPL7, RPL7A, RPL8, RPL9, RPLP0, RPLP1, RPLP2, RPN1, RPN2, RPS10, RPS11, RPS13, RPS14, RPS15A, RPS18, RPS19, RPS2, RPS23, RPS25, RPS27, RPS27A, RPS28, RPS29, RPS3, RPS3A, RPS4X, RPS6, RPS6KA2, RPS6KA6, RPS7, RPS8, RPS9, RPUSD3, RPUSD4, RRAS, RRAS2, RRBP1, RRM1, RRP36, RSL1D1, RSU1, RTF1, RTF2, RTN3, RUVBL1, RUVBL2, RXRB, S100A10, SACM1L, SAFB, SAFB2, SAMD1, SAMM50, SAP18, SARNP, SBDS, SCAMP3, SCARA3, SCCPDH, SCD, SCO1, SCO2, SCP2, SCRIB, SDF2, SDF4, SDHA, SDHB, SDR39U1, SEC11A, SEC13, SEC22B, SEC23IP, SEC24C, SEC31A, SEC61A1, SEC61B, SEC62, SEC63, SEH1L, SEPTIN10, SEPTIN11, SEPTIN6, SEPTIN7, SEPTIN8, SEPTIN9, SERBP1, SERF2, SERPINH1, SF1, SF3A1, SF3A3, SF3B1, SF3B2, SF3B3, SFPQ, SFXN1, SFXN3, SFXN4, SH2B2, SH2D4A, SH2D4B, SH3PXD2B, SHMT2, SIGMAR1, SIN3A, SLC16A1, SLC16A3, SLC25A1, SLC25A10, SLC25A11, SLC25A12, SLC25A13, SLC25A15, SLC25A17, SLC25A19, SLC25A22, SLC25A24, SLC25A26, SLC25A3, SLC25A32, SLC25A4, SLC25A40, SLC25A5, SLC25A6, SLC29A1, SLC2A1, SLC30A1, SLC30A9, SLC35A1, SLC35B2, SLC38A1, SLC38A2, SLC39A7, SLC3A2, SLC4A3, SLC6A14, SLC7A11, SLC7A2, SLC7A5, SLIRP, SLTM, SMAD4, SMARCA1, SMARCA4, SMARCA5, SMARCB1, SMARCC1, SMARCC2, SMARCD1, SMARCE1, SMC1A, SMC2, SMC3, SMC4, SMCHD1, SMIM8, SMPD4, SMS, SMU1, SND1, SNRNP200, SNRPB, SNRPB2, SNRPD1, SNRPD3, SNTB2, SNX3, SNX6, SOAT1, SORBS2, SORD, SP1, SPC24, SPCS1, SPCS2, SPCS3, SPECC1, SPECC1L, SPG7, SPRYD4, SPTAN1, SPTBN1, SPTBN2, SPTLC1, SREBF1, SRP14, SRPRB, SRSF3, SRSF9, SSR1, SSR2, SSR3, SSR4, SSRP1, STAG2, STEAP3, STK10, STOM, STRAP, STT3A, STT3B, STX4, STX5, STXBP1, SUB1, SUCLA2, SUCLG1, SUCLG2, SUMO2, SUN1, SUN2, SUPT16H, SURF4, SYNCRIP, TACO1, TAF15, TAMM41, TAP2, TAPBP, TARDBP, TARS1, TARS2, TAX1BP3, TBL2, TBPL2, TCEA1, TCERG1, TCOF1, TCP1, TEAD1, TECR, TEFM, TFAM, TFB1M, TFB2M, TFRC, THOC2, THOC3, THOC5, THOC6, THOC7, THYN1, TIAL1, TIMCC, TIMM10, TIMM17A, TIMM17B, TIMM21, TIMM23, TIMM44, TIMM50, TIMM9, TIMMDC1, TM9SF2, TM9SF3, TM9SF4, TMA7, TMBIM6, TMCO1, TMED10, TMED2, TMED4, TMEM100, TMEM109, TMEM11, TMEM126A, TMEM126B, TMEM14C, TMEM160, TMEM200C, TMEM201, TMEM205, TMEM209, TMEM214, TMEM223, TMEM237, TMEM33, TMEM43, TMEM70, TMEM97, TMPO, TMX2, TNFAIP2, TOMM20, TOMM40, TOMM5, TOP1, TOP2A, TOP2B, TOR1AIP1, TOX4, TPI1, TPM2, TPR, TPX2, TRABD, TRAP1, TRIM28, TRIOBP, TRIP12, TRMT10C, TRMT11, TRMU, TRNT1, TRPC6, TRUB2, TSFM, TSLIG3B, TSPO, TUBA1C, TUBA4A, TUBB, TUBB4B, TUBGCP3, TUFM, TXLNA, TXLNG, TXN, U2AF2, UACA, UBAC2, UBAP2L, UBE2G2, UBE2I, UBE2J2, UBE4B, UBL5, UBTF, UBXN4, UFC1, UFL1, UFM1, UHRF1, UQCR10, UQCR11, UQCRB, UQCRC1, UQCRFS1, UQCRQ, USE1, VAPA, VAPB, VASP, VCP, VDAC3, VIM, VKORC1, VPS53, VPS72, VRK1, VTN, VWA8, WASF2, WDR1, WDR11, WDR5, WDR76, WIZ, XRCC1, XRCC5, XRCC6, YARS1, YARS2, YBX1, YEATS4, YLPM1, YME1L1, YWHAE, YWHAG, YY1, ZBTB7A, ZC3H11A, ZC3H14, ZC3H15, ZC3H18, ZFC3H1, ZFPL1, ZFR, ZMAT2, ZMPSTE24, ZMYM4, ZMYND11, ZNF207, ZNF281, ZNF326, ZNF384, ZNF454, ZNF638, ZNF740, ZNF787

Column: 41467_2022_32564_MOESM3_ESM.xlsx-Mitophagy_inducing_CRISPRscreen-Target_gene
Caption: cells expressing PARKIN were transduced with Cas9 and four guide RNAs per gene for **1**  Supplementary Data 1
Genes (433): AATF, ACP7, ACSS1, ADAM22, ADAM33, ADAM8, ADAMTSL2, AFG3L2, AKAP8L, AKR1C3, ALG10, AMOTL2, ANAPC11, ANGPTL6, ANKRD18B, ANKS4B, ANTKMT, AP1AR, APTX, ARF6, ARGFX, ARHGAP5, ARID2, ARL6IP1, ASAP3, ATP11A, ATP2C1, ATP6V1A, AVL9, BARHL2, BCAS4, BIVM, BKGD, BRD10, BUB1, C12orf42, C1D, C1orf54, C1orf87, C3orf80, C4orf33, C6orf132, CABCOCO1, CARMIL1, CASP9, CASTOR2, CCHCR1, CCL19, CD109, CD2AP, CD33, CDAN1, CEMIP, CENPQ, CFAP210, CFHR2, CHD2, CHST14, CLCN4, CLDN24, CLEC10A, CLEC4E, CLMP, CNNM3, CNTLN, COL27A1, COL7A1, COPG1, CPD, CPOX, CPT1C, CREB1, CRHR1, CRIPT, CROCC, CSH2, CTC1, CTR9, CTSK, CYCS, DAGLA, DBH, DCAF17, DCLK3, DEFB4B, DGAT1, DHX16, DNAAF3, DNAAF4, DNAJA3, DNAJC11, DNM1L, DUOX1, DUSP6, DYRK1A, EEF1G, EID3, EIF3E, EIF3I, ELOB, ELOC, EMC10, ENPP3, ERBIN, EVX1, EXO1, EXT1, FADS3, FAM204A, FANCI, FBXL2, FECH, FGFR1, FKBP5, FOXL1, FREM3, FSD2, FTSJ3, FZD4, GALNT12, GAPDH, GASK1A, GATAD2A, GATD1, GCAT, GEMIN8, GFM2, GIMAP8, GLIPR1, GLRX5, GNL3, GOLGA8H, GOLGA8R, GPC5, GRPEL1, GSE1, GTF2E2, GYPB, H1-7, H2AB1, H2BW2, H3C7, HAX1, HDAC11, HEPACAM, HGD, HKDC1, HNRNPD, HNRNPH1, HSPA8, HSPA9, IFI30, IFIT5, IFT56, IFT70A, IFTAP, IGSF3, IL19, IL20RA, IL5, INO80D, IPMK, ITGBL1, ITPRID1, JAG1, JMJD8, KANSL3, KAT2A, KAT5, KCNK18, KDR, KHK, KIF22, KLHDC2, KRABD1, KRCC1, KRTAP10-2, KRTAP27-1, LAGE3, LAS1L, LDB1, LDLRAD4, LONP1, LRCH4, LRP5, LRP6, LRRC37A, LRRC37A2, MACF1, MAJIN, MAML1, MAP2K2, MAP3K7, MAT2A, MCM6, MED10, MED12, MED19, MED23, MED24, MED25, MED30, MED4, MED7, MED8, MEFV, MICALL2, MINAR1, MMP14, MMP7, MRPL50, MRPL53, MRPS5, MS4A10, MS4A8, MSANTD3-TMEFF1, MTF1, MTNR1A, MYC, MYO18B, MYPN, MZF1, MZT2B, NAA50, NACC1, NBL1, NBPF8, NCBP1, NCOR2, NDUFC2, NEK11, NFE2L1, NFIC, NFX1, NLRP13, NME3, NNMT, NPY5R, NRXN2, NSD3, NUDT16, OGG1, OMA1, ONECUT1, OR2B6, OR2T27, OR4D11, OR52E6, OR5H2, OR6C68, OR8B4, ORC6, OTUD3, PAK3, PAQR8, PCDHA1, PCDHGA5, PDE2A, PEX16, PGAM1, PHF5A, PHKB, PINK1, PISD, PITPNA, PKNOX2, PLA2G15, PLCE1, PLCXD2, PLEKHA3, PLEKHG4B, PLRG1, PLXNB1, PMP2, PMPCA, PMPCB, PNRC1, POC1A, POLD3, POLE, POLR1H, POLR3K, POLRMT, POTEE, PPHLN1, PPP1R27, PREX1, PREX2, PRKDC, PRMT1, PRR30, PSD, PSMA3, PSMC5, PTEN, PTGER3, PTK7, PYROXD2, RAB30, RABGEF1, RAI1, RALGAPA1, RBBP4, RBM33, RBM4, RELB, RESP18, RFC3, RFESD, RGPD6, RHBDF1, RLBP1, RLF, RNF141, RNF212, RNF40, RNH1, RNPC3, RNPS1, RPE65, RPL17, RPL17-C18orf32, RPL32, RPL36AL, RPLP0, SAMM50, SAP30BP, SBF1, SCAMP4, SEMA4A, SEMA4F, SERF1A, SERINC3, SERPINA10, SERPINA5, SETD2, SFT2D2, SH3GLB2, SHISAL2B, SLC22A17, SLC66A1, SMG1, SNTB2, SNW1, SNX11, SOBP, SPMIP6, SPRYD7, SPTLC1, SPTSSA, SSX2B, STMN1, STON1-GTF2A1L, SUOX, SUPT6H, TAMM41, TARDBP, TBC1D30, TBL3, TBXT, TELO2, TGFBR2, THAP9, THBS3, TIGD2, TIMM13, TIMM17A, TIPARP, TIPIN, TLCD5, TM4SF5, TMEM106C, TMEM45B, TOMM22, TOMM40, TP53TG3D, TPI1, TPM3, TRABD2A, TRAPPC1, TREM1, TRIM71, TRPM3, TRRAP, TSPAN7, TSSK3, TTC1, TUBA1B, TUBD1, TUBG1, TUBGCP2, TUFM, TXNDC16, UBE2U, UFSP1, UGGT2, UGT1A6, UGT8, UNC13A, UNC5D, UPF3A, UROD, UROS, USP12, USP32, VEGFB, VHL, VPS13D, VWA5A, WDR73, WDR83OS, WDR91, WT1, WWTR1, XPNPEP2, YLPM1, ZAR1L, ZBTB18, ZNF160, ZNF189, ZNF207, ZNF222, ZNF236, ZNF45, ZNF468, ZNF493, ZNF507, ZNF519, ZNF562, ZNF705G, ZNF778, ZNF84, ZNHIT1

Column: 41467_2022_32564_MOESM6_ESM.xlsx-4E_Interactome_steady-state-Gene_Symbol
Caption: the PAM transition to the insoluble protein fraction, we carried out interaction proteomics of TIMM**4**  Supplementary Data 4
Genes (1308): A2ML1, AAAS, AARS1, AASDHPPT, ABCB10, ABCB7, ABCF1, ABCF2, ABHD10, ACACA, ACAD9, ACADM, ACADSB, ACADVL, ACAT1, ACAT2, ACIN1, ACLY, ACO2, ACOT13, ACOT2, ACOT9, ACSL3, ACTB, ACTBL2, ACTC1, ACTL6A, ACTN1, ACTN4, ACTR1A, ACTR2, ACTR3, ADAM23, ADAR, ADH5, ADSS2, AFG2B, AFG3L2, AHCY, AHNAK, AHSA1, AIFM1, AIMP1, AIMP2, AK2, AK3, AKR1A1, AKR1B1, ALAS1, ALDH18A1, ALDH1B1, ALDH2, ALDH3A2, ALDH4A1, ALDH7A1, ALDH9A1, ALDOA, ALDOC, ALOX12B, ALYREF, ANAPC7, ANGEL2, ANXA1, ANXA11, ANXA2, ANXA4, ANXA5, ANXA6, AP1M1, AP2A1, AP2B1, AP2M1, APEX1, API5, APMAP, APOB, APRT, ARCN1, ARF3, ARF4, ARF5, ARG1, ARGLU1, ARHGDIA, ARL1, ARL2, ARL6IP1, ARL6IP4, ARL6IP5, ARL8B, ARPC2, ARPC4, ASAH1, ASNS, ASS1, ATAD3A, ATIC, ATL3, ATP1A1, ATP1B1, ATP1B3, ATP2A2, ATP5F1A, ATP5F1B, ATP5F1C, ATP5F1D, ATP5MC1, ATP5MF, ATP5MJ, ATP5PB, ATP5PD, ATP5PO, ATP8A1, ATPAF1, ATXN10, ATXN2L, AZGP1, BAG2, BAZ1B, BCAP31, BCKDHA, BCLAF1, BKGD, BLMH, BRIX1, BSG, BTF3, BUB3, BUD31, BZW1, C1QBP, CACYBP, CALD1, CALML5, CALR, CALU, CAND1, CANX, CAP1, CAPN2, CAPNS1, CAPRIN1, CAPZA1, CAPZB, CARS2, CASP14, CAT, CAV1, CBX5, CCDC86, CCT2, CCT3, CCT4, CCT5, CCT6A, CCT7, CCT8, CD81, CD9, CDC37, CDC40, CDC42, CDC5L, CDC73, CDK1, CDK2, CDK4, CDK5RAP1, CDK6, CDSN, CELF1, CERS2, CFL1, CHAMP1, CHCHD3, CHD3, CHD4, CHORDC1, CIRBP, CISD2, CKAP5, CKB, CLIC1, CLPB, CLPTM1L, CLPX, CLTC, CLYBL, CMPK1, CNDP2, CNIH4, CNN3, CNP, COIL, COMT, COPA, COPB1, COPB2, COPG1, COPS3, COPS5, COPS7A, COPS8, COQ3, CORO1B, CORO1C, COTL1, COX10, COX11, COX20, COX4I1, COX5B, COX7A2L, CPA4, CPNE1, CPNE8, CPS1, CPSF6, CPSF7, CRTAP, CRYZ, CS, CSDE1, CSE1L, CSNK2A1, CSNK2A2, CSNK2B, CSRP1, CSRP2, CSTA, CSTF2, CTBP2, CTNNA1, CTNNB1, CTPS1, CTSD, CTTN, CUL4A, CYB5R3, CYC1, CYP51A1, CYRIB, DAD1, DAP3, DARS1, DARS2, DBN1, DBR1, DBT, DCD, DDB1, DDOST, DDX1, DDX17, DDX18, DDX19B, DDX21, DDX23, DDX24, DDX27, DDX39A, DDX39B, DDX3X, DDX46, DDX5, DDX54, DDX56, DDX6, DECR1, DHCR24, DHCR7, DHRS7B, DHX15, DHX30, DHX9, DIAPH1, DIMT1, DKC1, DLAT, DLD, DLST, DNAJA1, DNAJA2, DNAJA3, DNAJB1, DNAJB11, DNAJC15, DNMT1, DPM1, DPM3, DPYSL2, DRG1, DSC1, DSG1, DSG2, DSP, DTYMK, DUT, DYNC1H1, EARS2, EBNA1BP2, ECH1, ECHDC1, ECHS1, EEF1A1, EEF1A2, EEF1B2, EEF1D, EEF1G, EEF2, EFTUD2, EHD1, EHD2, EIF2A, EIF2S1, EIF2S2, EIF2S3, EIF3A, EIF3CL, EIF3D, EIF3E, EIF3F, EIF3G, EIF3H, EIF3I, EIF3J, EIF3K, EIF3L, EIF4A1, EIF4A3, EIF4B, EIF4G1, EIF4G2, EIF4H, EIF5, EIF5A, EIF5B, ELAC2, ELAVL1, EMC7, EMD, EMG1, ENO1, ENO3, EPB41L2, EPB41L3, EPPK1, EPRS1, ERAL1, ERP29, ERP44, ESD, ESYT1, ETF1, ETFA, ETFB, ETFDH, EXOSC10, EXOSC5, EZR, FABP5, FADS1, FAM120A, FARSA, FASN, FASTKD2, FASTKD4, FASTKD5, FBL, FDFT1, FDPS, FDX1, FECH, FEN1, FERMT2, FH, FKBP2, FKBP3, FKBP4, FKBP8, FLNA, FLNB, FLOT1, FSCN1, FTSJ3, FUBP1, FUBP3, FUNDC2, FXR1, FZD8, G3BP1, G3BP2, G6PD, GALNT2, GANAB, GAPDH, GBA1, GDI2, GFM1, GFPT1, GGCT, GHITM, GLO1, GLOD4, GLRX3, GLS, GLUD1, GMPS, GNA11, GNAI2, GNAS, GNB4, GOT1, GOT2, GPATCH4, GPI, GPX4, GPX8, GRHPR, GRPEL1, GRSF1, GSDMA, GSDMC, GSPT1, GSR, GSTK1, GSTO1, GSTP1, GTF2I, GTPBP10, GTPBP4, H1-2, H1-4, H1-5, H2AC20, H2AZ2, H2BC18, H2BC21, H3-4, HADH, HADHA, HADHB, HAGH, HAL, HARS1, HARS2, HAT1, HBS1L, HCCS, HDAC2, HDGF, HDLBP, HEATR1, HEXB, HIBCH, HINT1, HINT2, HK2, HLA-A, HLA-C, HLA-G, HM13, HMGCS1, HNRNPA0, HNRNPA1, HNRNPA2B1, HNRNPA3, HNRNPC, HNRNPD, HNRNPF, HNRNPH1, HNRNPH3, HNRNPK, HNRNPL, HNRNPM, HNRNPR, HNRNPU, HNRNPUL1, HNRNPUL2, HPRT1, HSD17B10, HSD17B12, HSD17B4, HSDL2, HSP90AA1, HSP90AB1, HSP90B1, HSPA4, HSPA4L, HSPA5, HSPA8, HSPA9, HSPB1, HSPD1, HSPE1, HSPG2, HSPH1, HTATIP2, HYOU1, IARS1, IARS2, IDE, IDH1, IDH2, IDH3A, IDH3B, IDI1, IFITM3, IGF2BP1, ILF2, ILF3, ILK, IMMT, IMPDH2, IPO5, IPO7, IPO9, IQGAP1, IQGAP2, ISCA1, ISCU, ISOC1, ITGAV, ITGB1, ITPA, ITPR2, JUP, KARS1, KATNAL2, KHDRBS1, KHSRP, KIF5B, KLC1, KPNA2, KPNB1, KPRP, KRT1, KRT18, KRT6B, KRT9, KTN1, KYNU, LAP3, LARP1, LARP4, LARS1, LASP1, LBR, LCK, LDHA, LDHAL6B, LDHB, LETM1, LGALS1, LIMA1, LIMCH1, LIMS1, LMAN1, LMNA, LMNB1, LMNB2, LONP1, LRPPRC, LRRC47, LRRC59, LUC7L3, LYAR, LYPLA1, LYPLAL1, LYZ, MACROH2A1, MAGED2, MAGOH, MAP4, MAP7, MAPK1, MAPRE1, MAT2A, MAT2B, MATR3, MBOAT7, MCCC2, MCM2, MCM3, MCM4, MCM5, MCM6, MCM7, MCTS1, MDH1, MDH2, MGST2, MGST3, MKI67, MLEC, MOGS, MORF4L2, MPRIP, MRPL1, MRPL10, MRPL13, MRPL15, MRPL16, MRPL19, MRPL3, MRPL30, MRPL37, MRPL38, MRPL39, MRPL40, MRPL44, MRPL45, MRPL48, MRPL55, MRPS10, MRPS11, MRPS15, MRPS17, MRPS2, MRPS22, MRPS23, MRPS24, MRPS25, MRPS27, MRPS30, MRPS31, MRPS34, MRPS35, MRPS5, MRPS9, MRTO4, MSH2, MSH6, MSN, MT-ATP6, MT-CO2, MT-ND2, MTA2, MTARC1, MTCH1, MTDH, MTHFD1, MTHFD1L, MTIF2, MTNAP1, MTREX, MTRF1, MUCL1, MYBBP1A, MYH9, MYL6, MYO1B, MYO1C, MYO6, NAA11, NAA15, NAA50, NAMPT, NANS, NAP1L1, NAP1L4, NARS1, NASP, NAT10, NCAPD2, NCBP1, NCBP2, NCCRP1, NCEH1, NDUFA10, NDUFA12, NDUFA6, NDUFA9, NDUFAF1, NDUFAF2, NDUFAF4, NDUFAF7, NDUFB11, NDUFB3, NDUFB5, NDUFB8, NDUFS1, NDUFS2, NDUFS3, NDUFS6, NDUFS7, NDUFS8, NDUFV2, NDUFV3, NEDD8, NFIB, NFIL3, NFKB2, NFS1, NIBAN2, NIPSNAP1, NIT2, NLE1, NME4, NMT1, NNT, NOC2L, NOLC1, NOMO2, NONO, NOP2, NOP56, NOP58, NOP9, NPLOC4, NPM1, NQO1, NSDHL, NSUN2, NSUN5, NT5DC1, NT5DC2, NUCLEOLIN, NUDC, NUDT9, NUMA1, NUP107, NUP54, NUP93, NUTF2, NXF1, OAT, OLA1, OR6F1, OTUB1, OXA1L, OXCT1, OXSM, P4HA1, P4HA2, P4HB, PA2G4, PABPC1, PABPC4, PABPN1, PACSIN3, PAFAH1B1, PAICS, PAK1IP1, PAK3, PAM16, PAPSS2, PARK7, PARL, PARP1, PBK, PC, PCBP1, PCBP2, PCCA, PCCB, PCMT1, PCNA, PDCD11, PDCD6, PDCD6IP, PDE12, PDE3A, PDHA1, PDHB, PDIA3, PDIA4, PDIA6, PDK2, PDK3, PDLIM7, PDS5A, PDSS2, PEBP1, PES1, PFAS, PFKP, PFN1, PGAM5, PGD, PGK1, PGP, PHB1, PHB2, PHF5A, PHF6, PHGDH, PHPT1, PICALM, PIP, PITHD1, PKM, PKP1, PLD3, PLEC, PLK1, PLOD3, PLS3, PMPCB, PNN, PNP, PNPLA8, PNPT1, POF1B, POLDIP2, POLR2B, POLR2H, POLRMT, POR, PPA1, PPA2, PPIA, PPIB, PPIF, PPIG, PPME1, PPP1CA, PPP1CC, PPP2CB, PPP2R1A, PPP2R5D, PRDX1, PRDX2, PRDX3, PRDX4, PRDX5, PRDX6, PREP, PREPL, PRKACA, PRKAR2A, PRKCSH, PRKDC, PRMT1, PRMT5, PRORP, PRP4K, PRPF19, PRPF3, PRPF38B, PRPF39, PRPF4, PRPF40A, PRPF6, PRPF8, PRPS2, PRPSAP1, PRRC2C, PSAT1, PSIP1, PSMA1, PSMA2, PSMA3, PSMA4, PSMA5, PSMA6, PSMA7, PSMB1, PSMB2, PSMB3, PSMB5, PSMB6, PSMB7, PSMC1, PSMC2, PSMC3, PSMC4, PSMC5, PSMC6, PSMD1, PSMD11, PSMD13, PSMD14, PSMD2, PSMD3, PSMD5, PSMD6, PSME3, PTBP1, PTBP2, PTBP3, PTCD1, PTCD3, PTGES2, PTGES3, PTPMT1, PTRH2, PUF60, PUS1, PYCR1, PYCR2, PYGB, QRSL1, RAB10, RAB11A, RAB13, RAB14, RAB18, RAB1A, RAB1B, RAB2A, RAB32, RAB34, RAB5A, RAB5B, RAB5C, RAB6A, RAB7A, RAB8A, RAB9A, RAC1, RACGAP1, RAD21, RAD50, RALY, RALYL, RAN, RANBP2, RANGAP1, RAP1B, RARS1, RAVER1, RBBP6, RBBP7, RBM10, RBM25, RBM28, RBM39, RBM4B, RBMX, RCC1, RCC2, RCN1, RDX, RECQL, REEP5, RER1, RHEB, RHOA, RHOG, RIN2, RNPEP, RP2, RP9, RPAP3, RPF2, RPL10, RPL10A, RPL11, RPL12, RPL13, RPL13A, RPL14, RPL15, RPL17, RPL18, RPL18A, RPL19, RPL21, RPL22, RPL23, RPL23A, RPL24, RPL26, RPL27, RPL27A, RPL28, RPL29, RPL3, RPL30, RPL31, RPL32, RPL34, RPL35, RPL35A, RPL36, RPL36A, RPL37, RPL37A, RPL4, RPL5, RPL6, RPL7, RPL7A, RPL7L1, RPL8, RPL9, RPLP0, RPN1, RPN2, RPP30, RPS10, RPS11, RPS12, RPS13, RPS14, RPS15, RPS15A, RPS16, RPS18, RPS19, RPS2, RPS20, RPS21, RPS23, RPS24, RPS27L, RPS28, RPS3, RPS3A, RPS4X, RPS5, RPS6, RPS7, RPS8, RPS9, RPSA, RPUSD4, RRBP1, RRM1, RRP1, RRP9, RRS1, RSL1D1, RTN3, RTN4, RUVBL1, RUVBL2, S100A6, S100A7, S100A8, S100A9, SAFB, SAFB2, SAP18, SAR1A, SAR1B, SBDS, SCCPDH, SCD, SCO1, SCO2, SDE2, SDHA, SDHB, SDHC, SEC11A, SEC23A, SEC31A, SEC61A1, SEC63, SEPTIN7, SEPTIN9, SERBP1, SERPINB12, SERPINB3, SERPINH1, SET, SF1, SF3A1, SF3A2, SF3A3, SF3B1, SF3B2, SF3B3, SFN, SFPQ, SFT2D2, SFXN1, SGPP1, SHC1, SHMT2, SLC16A1, SLC16A3, SLC1A5, SLC25A1, SLC25A11, SLC25A13, SLC25A15, SLC25A24, SLC25A3, SLC25A4, SLC25A40, SLC25A5, SLC25A6, SLC2A1, SLC30A1, SLC30A9, SLC38A2, SLC39A14, SLC39A7, SLC3A2, SLC7A11, SLC7A5, SMARCA5, SMARCC1, SMC1A, SMC2, SMC3, SMC4, SMU1, SND1, SNRNP200, SNRNP70, SNRPA, SNRPB, SNRPD1, SNRPD2, SNRPD3, SNRPF, SNX6, SOD1, SOD2, SORD, SPCS2, SPR, SPRYD4, SPTAN1, SPTBN1, SQSTM1, SREK1IP1, SRP54, SRP72, SRPRB, SRRM1, SRRM2, SRRT, SRSF1, SRSF11, SRSF12, SRSF3, SRSF5, SRSF6, SRSF7, SRSF8, SRSF9, SSB, SSBP1, SSR3, SSR4, SSRP1, STIP1, STK24, STK39, STMN1, STOM, STOML2, STRAP, STT3A, STX5, SUCLA2, SUCLG2, SUGT1, SUPT16H, SUPV3L1, SURF1, SURF6, SWAP70, SYNCRIP, TACO1, TAF15, TAGLN2, TALDO1, TARS1, TBL2, TCEA1, TCOF1, TCP1, TDRD9, TECR, TEFM, TFB2M, TFRC, TGM1, TGM3, TGM6, THG1L, THOC2, THOP1, THRAP3, TIA1, TIMM21, TIMM44, TIMM50, TKT, TLN1, TM9SF3, TM9SF4, TMCO1, TMED1, TMED10, TMED2, TMED9, TMEM126A, TMEM165, TMEM205, TMEM33, TMEM43, TMEM70, TMEM9, TMPO, TMX1, TNPO1, TOMM34, TOMM40, TOP1, TOP2A, TOP2B, TOR1AIP1, TPI1, TPM3, TPM4, TPT1, TRA2B, TRABD, TRAP1, TRIM23, TRIM28, TRIP13, TRMT1, TRMT10C, TRMT61B, TSFM, TSPAN3, TSPO, TTLL12, TUBA1A, TUBA4A, TUBB, TUBB4B, TUFM, TWF1, TXN, TXNDC17, TXNDC5, TXNRD1, U2AF2, U2SURP, UBA1, UBA2, UBA52, UBAP2L, UBE2D3, UBE2J1, UBE2M, UBE2N, UBR4, UBTF, UCK2, UFL1, UGGT1, UGP2, UHRF1, UNC45A, UPF1, UQCR10, UQCRB, UQCRC1, UQCRC2, UQCRFS1, UQCRQ, USP10, USP14, VAC14, VAPA, VAPB, VASP, VAT1, VCL, VCP, VDAC1, VDAC2, VDAC3, VIM, VPS26A, VPS29, WARS1, WARS2, WDR1, WDR11, WDR12, WDR3, WDR82, XPNPEP1, XPNPEP3, XPO1, XPO5, XRCC5, XRCC6, YARS1, YARS2, YIPF5, YLPM1, YTHDF3, YWHAB, YWHAE, YWHAG, YWHAH, YWHAQ, YWHAZ, ZC3H15, ZC3HAV1, ZCCHC17, ZMPSTE24, ZNF207, ZNF621, ZNF700, ZSCAN10

Column: 41467_2022_32564_MOESM6_ESM.xlsx-SF_4D_log2_GTPP_siLONP1-Protein_name
Caption: the PAM transition to the insoluble protein fraction, we carried out interaction proteomics of TIMM**4**  Supplementary Data 4
Genes (252): ABCB10, ABCB7, ABHD10, ACAD9, ACADM, ACADSB, ACADVL, ACLY, ACO2, ACOT13, ACOT9, AFG3L2, AIFM1, AK2, AK3, ALAS1, ALDH18A1, ALDH1B1, ALDH2, ALDH4A1, ALDH7A1, ALDH9A1, ATAD3A, ATIC, ATP5F1A, ATP5F1B, ATP5F1C, ATP5MJ, ATP5PB, ATP5PD, ATP5PO, ATPAF1, C1QBP, CARS2, CAT, CCT7, CLPB, CLPX, CLYBL, COQ3, COX10, COX11, COX4I1, COX5B, COX7A2L, CPS1, CS, CYB5R3, CYC1, DARS2, DBT, DECR1, DHX30, DLAT, DLD, DLST, DNAJA3, DNAJC15, DUT, EARS2, ECH1, ECHDC1, ECHS1, ERAL1, ETFA, ETFB, FASN, FASTKD2, FASTKD4, FASTKD5, FDX1, FECH, FH, GAPDH, GFM1, GHITM, GLOD4, GLS, GLUD1, GOT2, GRPEL1, GRSF1, GSR, GSTK1, GTPBP10, HADH, HADHA, HADHB, HAGH, HCCS, HIBCH, HINT2, HSD17B10, HSDL2, HSPA9, HSPD1, HSPE1, IARS2, IDE, IDH1, IDH2, IDH3B, IDI1, ISCA1, ISCU, KARS1, LAP3, LETM1, LONP1, LRPPRC, LYPLA1, LYPLAL1, MDH2, MGST3, MRPL1, MRPL10, MRPL16, MRPL19, MRPL3, MRPL30, MRPL37, MRPL38, MRPL40, MRPL44, MRPL48, MRPL55, MRPS10, MRPS11, MRPS15, MRPS17, MRPS2, MRPS22, MRPS23, MRPS24, MRPS25, MRPS27, MRPS30, MRPS31, MRPS34, MRPS35, MRPS5, MRPS9, MT-CO2, MTHFD1L, MTIF2, MTRF1, NDUFA10, NDUFA12, NDUFA6, NDUFA9, NDUFAF1, NDUFAF2, NDUFAF4, NDUFAF7, NDUFB11, NDUFB3, NDUFB8, NDUFS1, NDUFS2, NDUFS3, NDUFS6, NDUFS7, NDUFS8, NDUFV2, NDUFV3, NFS1, NIPSNAP1, NME4, NNT, NT5DC2, NUDT9, OAT, OXA1L, OXCT1, OXSM, PAICS, PAM16, PARK7, PARL, PCCA, PCCB, PDE12, PDHA1, PDHB, PDK2, PDSS2, PGAM5, PHB1, PHB2, PMPCB, PNPLA8, PNPT1, POLDIP2, POLRMT, PPA2, PPIF, PRDX3, PRORP, PTCD1, PTCD3, PTPMT1, PUS1, PYCR1, PYCR2, QRSL1, RPL10A, RPL34, RPL35A, RPS14, RPS15A, RPS18, SCCPDH, SCO1, SDHA, SDHB, SDHC, SHMT2, SLC25A3, SLC25A4, SLC25A40, SLC25A5, SLC25A6, SLC30A9, SPRYD4, SSBP1, SUCLA2, SUCLG2, SUPV3L1, SURF1, TACO1, TEFM, TFB2M, TIMM21, TIMM44, TIMM50, TKT, TMEM70, TRAP1, TRMT10C, TRMT61B, TSFM, TSPO, TUFM, TXNRD1, UQCRB, UQCRC1, UQCRC2, UQCRFS1, VDAC1, VDAC3, WARS2, YARS2

Column: 41467_2022_32564_MOESM6_ESM.xlsx-SF_4E_PAM_translation-Unnamed_0
Caption: the PAM transition to the insoluble protein fraction, we carried out interaction proteomics of TIMM**4**  Supplementary Data 4
Genes (7): DNAJC19, GRPEL1, GRPEL2, HSPA9, TIMM23, TIMM44, TOMM40
